Paper: PMC6792502
Source: Rummagene, which extracts columns of genes from supplementary tables. Genes are given as human symbols even where the study used another organism, and not in the table's order.

Column: anntransplant-24-553.nxml--Gene_name
Caption: Outcomes of HWE and MAF calculation for all detected SNPs in the cohortSUMO1SUMO2SUMO3SUMO4UBE2D1UBE2IPIAS1PIAS2FBXL21
Genes (8): SUMO4, PIAS1, UBE2D1, SUMO1, SUMO2, SUMO3, UBE2I, PIAS2
